Paper: PMC9021197
Source: Rummagene, which extracts columns of genes from supplementary tables. Genes are given as human symbols even where the study used another organism, and not in the table's order.

Column: 41419_2022_Article_4830.nxml--Primers
Caption: Total RNA Purification Kit from Norgen Biotek (Canada) according to the manufacturer’s instructions. Then, **1**  Rat primers used for the quantitative RT-PCRGADD34GRP78CHOPLAMP1LAMP2p62/SQSTM1HEXAATP6V1HCTSDGAPDH
Genes (9): ATP6V1H CTSD DDIT3 GAPDH HEXA HSPA5 LAMP1 LAMP2 PPP1R15A
